Paper: PMC8656227
Source: Rummagene, which extracts columns of genes from supplementary tables. Genes are given as human symbols even where the study used another organism, and not in the table's order.

Column: Table4.XLSX-Sheet1-id
Caption: Click here for additional data file
Genes (760): TOP2B TFF3 SH3BGRL3 ZNF302 RRM1 C5orf24 MBNL2 PHF14 BCAN CTSB RB1CC1 LYST AHNAK2 RBM6 TOPBP1 NUSAP1 OTUD6B TPP2 PKN2 CBFB VGF BAZ1A CASP3 ANGPTL2 C11orf58 DHFR POSTN UBE2T GLMN CKS2 ZNF92 GINS1 KBTBD6 OGT DDX21 ACADM ANP32E GPR37 TBC1D4 GOLGA4 PIBF1 PTPN12 TAF1D SFRP1 AKAP11 TMEM126B RCBTB2 NUP58 MRC2 COL1A1 CSNK1G3 AKAP9 RAD50 RLBP1 PUM3 HMCN1 ANKRD10 MIER3 RBMX TIA1 COL6A2 MAGEA1 PTN SELENOM BMI1 ATM PDE3B MELTF RAP2A ZBED5 RHOBTB3 ETV1 EXTL2 NELL1 SMARCA5 SNRNP48 CTDSPL2 NCAPG2 ZMYM2 AGPAT2 FEM1B NOC3L TMF1 SLC25A36 EXOSC8 XPO1 ZNF638 FNBP4 ISLR NAP1L1 RPRD1A RFC3 OLFML3 KCTD3 PCDH7 PRPF38B RRAS SPRED1 ARRDC3 ITGA3 ETAA1 PRP4K TARBP1 WWTR1 FANCL BTBD1 NIPBL HNRNPR PCLAF AMD1 ARSI KCNAB2 CLK1 UBL3 ENOPH1 EPHX1 DPP7 ELOVL2 TSNAX BOK SLC27A3 USP33 ZNF770 BBS10 LRRC40 LIG4 PNRC2 STIM2 NPTXR RCN2 TGIF2 TYMS FSTL3 CD74 TENT2 ZNF292 AGL BCHE PPIL4 FUBP1 QKI SPRY4 NUDT8 DUT PRPF38A APOD TMPO ARFIP1 GMNN PNPT1 PAK1IP1 TRIM47 HPF1 RSL24D1 ZNF670 TRIM2 PMEPA1 RNF6 ENTHD1 KHDC4 ATRX ATP2B1 SAP30 SLC38A2 CSGALNACT1 S100A8 SEZ6L2 BIRC2 TTK POLR3G DLX1 SMC2 SPI1 SOX5 CBR4 SLC16A1 ZNF184 MAP3K1 TMEM123 GAS6 RSRC2 NUDT21 XRN2 PNN RDX GABPA CNN3 EIF3E PTPRZ1 COL5A1 ZNF595 SPART MCOLN3 DIAPH3 COMMD10 CCNB1 TAX1BP1 POLR1F TOM1 TMX3 SFPQ ATAD2 MCM8 MAGEC1 SDC1 CCAR1 AVPI1 OCA2 S100A9 CRISPLD1 PAN3 NRAS SKP2 MBNL1 SPC25 SMARCAD1 DEPDC1B XRCC2 UBA2 BRIX1 RAD51AP1 PHF6 RIOK1 CCNG1 KRIT1 FAR1 CENPF DNMT3A SLC7A4 TOP1 PLK4 ARGLU1 SHISA2 CBX3 MSH2 TMX4 SMC3 TFAM TFB2M SACS FBXO2 LSAMP COMP REV3L CASP8AP2 SETDB2 ITGB3BP SMARCA1 VBP1 ITPRID2 TOP2A MGAT5B TMEM54 EXO1 UPP1 COMMD2 HSPB1 DHX15 CDKN2AIP TAF9B ARID4B NUP153 TNFRSF12A FXYD5 NUP54 ZNF24 GSTP1 SERPINA1 RBAK DTL PRELID3B RNF138 NDC80 CDC7 DCP2 ZFR CHCHD10 CKB ECT2 NUFIP1 PUM2 GTF2H1 ZNHIT6 ZMYM5 SCML1 ADD3 OPN3 OLFM2 CTSZ TYROBP MRPS31 TRPM7 LYPLAL1 PDLIM4 ZBTB1 HSD3B7 EIF3J WNK4 SMAD5 LBR TBL1XR1 SASS6 EDNRB CD14 CWC22 NIPSNAP2 LIN9 CST1 ARHGAP11A NUDT15 SLC4A7 MPPED2 GNL3 DDX5 KIF11 SNX4 RMI1 CREBZF FBXL3 TSPAN7 S100A11 SSX2IP ZNF83 CSTB LRATD2 SEMA3C PPP1R12A MND1 ANXA2 YES1 DDX17 IREB2 RO60 SINHCAF CCDC50 PTAR1 CEP350 GPBP1 PTPRU RAMP1 MED4 C1orf52 TOPORS PLEKHA2 DHX36 PAEP FMR1 CENPQ TSPO TTC14 ZNF195 PBK THAP5 LMNB1 TRPV2 L1CAM ETNK1 RB1 KIF20B BUB1B TNNT1 ZNF655 UFM1 SSB CHPF NKAPD1 TSKU DCT OBI1 IFI16 ZDHHC20 FOXN2 RPS7 SLC25A40 MVP KIF5B TYRP1 CENPH KCNK2 WBP4 MDM4 NAB1 ZBTB41 USP16 METRNL DCK CEP170 WDR43 LGR4 MNS1 ASPHD1 PCNP BIVM THOC2 B4GALT6 SLC1A4 KTN1 CTSD IL6ST NR1D2 SRFBP1 KRT1 BTBD3 DBF4 FBLN5 SF3B1 COG3 AHR UBXN4 COMMD8 RAB3GAP2 TAF4B PFDN4 CYGB CPAP MRE11 LARP7 TOMM20 ZNF121 MTF2 HOXD13 VANGL2 MELK TRUB1 RIF1 NUF2 COG6 CD46 POLA1 HSPB8 STMN1 MBTD1 APLP1 TAF11 CIP2A FAM13B EZH2 ST3GAL6 USPL1 SFRP2 UCN2 MSC SLC25A46 SMCHD1 KPNA3 ENAH IFT88 NUCKS1 ZNF700 C1QB CCDC34 OXR1 PGCKA1 CTNNAL1 BGN PIGA POGLUT2 LRRC15 BZW2 PPIG SESN3 MYSM1 DNTTIP2 BCAS2 IFI27L2 SMC5 MPZ PDS5B RCBTB1 LGI4 NCAPG PTGDS RPL21 AASDHPPT YEATS4 PHTF2 MPHOSPH8 ADAMTS2 SEMA3B RBM25 RAD21 C1GALT1 HSP90AA1 CHMP5 RPAP3 SPHK1 COL18A1 CCDC14 CD82 GPC1 ZNF260 CHL1 DMTF1 SKAP2 HMGCS1 ZFC3H1 MAD2L1 TMED5 USO1 MMP16 HMGB2 GOLGA8A MIB1 CDC5L CEP57 PI3 DSCC1 NMD3 CDCA7 IQCB1 MAGEA6 ARHGAP42 CRYAB DEK GLS MYL9 DLGAP5 TCF12 LRRC58 SPP1 BUB1 CTAG2 DSP SUCLA2 ECM1 PGM2 SPAST ABCD1 SP3 CCNT2 SKIC3 SGK3 RECQL MAGEA3 GOLGA8B BAGE5 NUDCD1 PIK3C2A HS2ST1 CENPE CUL5 UPF3B ZNF33A KAT2B HMMR OSGIN1 COPS2 NDFIP2 MAGEA4 PTPRG PEG10 NPM1 PPP4R3B CCDC88A TCERG1 RBMS3 PRKACB ABCB10 KIF23 MAGEA10 GTF2F2 ZC3H15 ERBIN C1QTNF3 MTRF1 KRR1 BCLAF1 NXT2 YTHDF2 TNFRSF19 VPS36 FAM76B FAM111B MAGEC2 MEX3A SLC71A1 ALDH3B1 MBNL3 ZNF12 HMGB1 CENPK FANCI ZRANB2 DEPDC1 GAS2L3 ID4 ESCO1 ATF2 PLCB4 NASP ASNSD1 COL11A2 OLIG1 RNF175 ZNF146 CCNL1 POU3F3 HLTF AP1S2 CFD ZNF692 ABCD3 CD248 ESF1 WSB1 ZNF644 PSRC1 RBM39 KIF14 ZNF664 NUP42 HCFC1R1 CDH19 SLU7 CPOX ZMYM4 RBM26 QSER1 RPS3A KIF18A TSPAN10 NEK7 KBTBD7 BAIAP2L1 HMGN1 DR1 FNDC3A LNX2 ZC3H11A DARS1 MPHOSPH10 PPAT TPR MEF2C TYMP GPR180 RTN4R HTRA3 CDK6 SDAD1 N4BP2L2 ABHD13 MRPL1 FCRLA SLC25A27 CCDC82 ATP1B2 ANLN LPGAT1 EIF1AX ZNF300 RLF PMAIP1 FBXO5 SLC25A24 GNG2 NKTR CD2AP SRP9 OXCT1 NNMT ZNF326 UBLCP1 STXBP3 XPO4 HNRNPA2B1 SUZ12 PTGES KIAA1586 PAIP1 NEK3 TREM2 SGO2 UPF3A CAPG ABCE1 LRPPRC PAGE5 UCHL5 CEBPA SUSD2 LOXL4 NOP58 HNRNPH1 KIF20A RPL5 DNAJC2 MTMR6 RFC4 TFDP1 ZNF480 KIF15 CHML PDCD10 ZC3H7A CDC73 NUP160 ODR4 ZNF385A IPO7 HMOX1 SMC4 PRPF40A TGFBR1 STAG2 PPP4R2 LYRM7 ANKRD50 FHL2 PCGF3 MAN1A2 BPNT1 EYA1 LENG8 SNX10 ELF1 RSBN1L INPP4B PABPC1L USP1 PMS1 DCAF16 NCCRP1 EEF1A2 MAGEA12 ZC3H13 IFI27 SPRY2 COL6A1 ATP11B NEMP1 TGDS CCNL2 EIF4A2 ASPM KIF4A TES IPO5 ZNF22 SNTA1 CEBPZ AHCTF1 UTP14C PCMTD2 OSBPL8 CCNA2 SEMA7A RBBP8 LGALS1 RCN3 IDI1 ROCK1 LYPLA1 DIS3 PSIP1 H2AJ CKAP2 EIF2A PRPF39 NEK2

Column: Table3.XLSX-Sheet1-ID
Caption: Click here for additional data file
Genes (839): REV3L NEK7 ZNF24 SEPTIN11 GPALPP1 ENAH EIF1AX COG3 TFF3 SMARCA1 RCN3 THAP5 DLX1 CENPK TAF11 PPIL4 TYROBP ZNF638 KIF4A OBI1 SPRY4 WSB1 PTPRG POLR1F PMS1 DNTTIP2 PDLIM4 PRELID3B UBXN4 SLC25A46 TOPORS ZNF12 WWTR1 IFT88 CCDC82 TNNT1 ZNF700 ITPRID2 NIPSNAP2 CSNK1G3 PRPF38A ECM1 PPAT PUM2 TAX1BP1 SELENOM METRNL ARSI LRRC40 LSAMP PLCB4 SEPTIN10 KIF5B RBM39 COMMD10 ELOVL2 CEP95 TEX30 PAIP1 ABCD1 MRC2 GLMN LARP7 PHF14 ST3GAL6 ZKSCAN8 GPR37 ZFC3H1 PCLAF CEP57 LGALS1 SP3 INTS13 DNAJC2 AP1AR BCHE SLC25A36 MIS18BP1 AIMP1 RSL24D1 ZNF92 ECT2 PAN3 HSD3B7 PCGF3 CST1 COL5A1 SFRP2 ARGLU1 NUF2 YEATS4 TOP1 SGK3 SDC1 CDC7 SF3B1 CTSZ BAGE5 MAGEA3 TES SLC38A2 HMGN1 SCML1 SMARCA5 ZNF770 SPART ARRDC3 NXT2 NPM1 MEX3A PEG10 THOC2 ENOPH1 EXOSC8 TFB2M IFI16 VBP1 TRIM47 POGLUT2 BPNT1 MBNL1 PTPRZ1 RBM25 RIOK1 CD74 RNF138 PGM2 PCMTD2 KTN1 MPPED2 TPP2 TGFBR1 SGO2 TAF1D ZNF692 UCHL5 TGIF2 SUPT20H DSP SNX10 TSPAN7 ZBTB41 FBLN5 PAGE5 EIF3E COMMD2 PRKACB MSC CEBPZ PPIG ZMYM4 PTGES ERBIN EEF1A2 HNRNPR SEZ6L2 AKAP11 SPP1 ATAD2 ZNF595 DCAF16 CIP2A BMI1 CRISPLD1 WBP4 ATP11B SSB MYSM1 RAD21 SKA3 KRIT1 SPHK1 CFD RFC3 HPF1 LBR PABPC1L FBXO2 AHCTF1 NKAPD1 CLK1 CENPH NIPBL C11orf96 NUSAP1 NAP1L1 ZNF670 TMF1 COL1A1 HNRNPA2B1 FOXN2 CENPE MELTF SRSF6 IPO5 RCBTB1 DARS1 RPL5 NNMT COL18A1 SPC25 COPS2 BIRC2 CEBPA PTPN12 FAM76B CFAP97 DEK GOLGA4 PAEP ZNF300 RPRD1A RAD51AP1 BUB1B CAMSAP2 PRP4K ZC3H15 NCCRP1 LGI4 RAMP1 DDX21 YES1 SRSF3 PNN TAF9B CREBZF MIER3 TNFRSF19 DCK BHLHE41 FANCL SETDB2 BTBD1 RBMS3 HMCN1 C11orf58 CASP8AP2 ATM TCF12 TGDS GNG2 HCFC1R1 HMGCS1 ASNSD1 LENG8 NEK2 USP33 TSKU AHR SMAD5 SESN3 MT-ND1 PCDH7 DSCC1 MGAT5B DCT BGN SRP9 BBS10 CBX3 WDR43 NUP42 ESF1 IDI1 NEMP1 TMPO BUB1 PIGA LRATD2 UFM1 SEMA3C LYRM7 PPP4R2 OPN3 OCA2 XRCC2 S100A11 MAGEC1 ETAA1 QKI CYGB CCDC88A ZNF106 PDCD10 TOPBP1 ATF2 CEP350 NCAPG EPHX1 HSPB1 CHCHD10 TRMT10C SLC25A27 PTGDS QSER1 HSP90AA1 LTN1 TRUB1 PPP1R12A KPNA3 FNBP4 SINHCAF GMNN CDC73 RCBTB2 CD2AP LYST ZFR ABCD3 RPL21 SLC18B1 CDC5L SPDL1 CKS2 MED4 SNTA1 UPF3B PRPF38B PDS5B RLF TMX4 NUCKS1 HAUS1 U2SURP TRIM51 ISLR UBL3 KCTD3 COL11A2 RECQL NAA16 BTBD3 KIF11 DDX39B KIF18A RBAK SLC1A4 SEMA7A PLK4 DLGAP5 CCNT2 TBC1D4 GAS2L3 RBMX SUCO MICU2 SASS6 ZC3H13 LUC7L3 SNX4 CDK1 SMC3 RESF1 MPHOSPH10 RSBN1L MTMR6 TNFRSF12A TYMS FAM217B COL6A1 CTSB IQCB1 BCAN ARL14EP ESCO1 ASPHD1 CD248 CHMP5 PLEC SMCHD1 IPO7 GPC1 TARBP1 SREK1 CWC22 BLOC1S6 PGCKA1 LRPPRC SAP30 KCNK2 STMN1 ARFIP1 COL6A2 B4GALT6 CCDC14 CD14 VGF ARID4B NAB1 ITGA3 IREB2 RLBP1 XPO1 UPF3A MAGEA1 ZC3H7A GOLGA8B BZW2 ZNF33A RPS7 VANGL2 PSRC1 CCNL1 MEF2C L1CAM MT-ND6 ZMYM2 CDK19 TASOR CD46 PMEL GTF2H1 RPS3A DHX36 BCLAF1 NDC80 NRAS GOLGA8A VPS36 GTF2F2 ZBED5 WNK4 SPI1 RAB3GAP2 OLIG1 CCDC50 AGL KIF15 MZT1 CASP3 ZNF83 ARHGAP42 SKIC3 NUDT8 APLP1 MNS1 HNRNPDL GNL3 HMGB2 CTSD MAGEA12 MRPS31 USP1 ABHD13 NUFIP1 HMOX1 KIAA1586 NDFIP2 MAD2L1 UBE2T SKP2 MBTD1 PUM3 NELL1 TOMM20 KAT2B SOX5 TRIM2 KIF23 KBTBD6 ODR4 ZNF655 MSH2 ANXA2 FANCI TOP2A ANKRD50 SNRNP48 USPL1 RBM26 NAA15 ZNF195 PIK3C2A RNF6 USO1 N4BP2L2 NEK3 NCAPG2 RB1 HLTF MMP16 NMRK2 FNDC10 ITGB3BP XRN2 LYPLA1 PTN ANGPTL2 LYPLAL1 MIB1 MBNL3 DNMT3A DDX17 RFC4 MPHOSPH8 RMI1 TMX3 CD82 CCNB1 CNST NDC1 SMC4 PBK PLEKHA2 NPTXR CHPF DHFR OXR1 SMC2 RRM1 ANLN SPRY2 FAM111B MAGEC2 KRR1 ALDH3B1 TRPM7 TFDP1 RPAP3 RBM6 COMMD8 HNRNPH1 AVPI1 ORC6 POLA1 KHDC4 SACS MBNL2 PAK1IP1 PAXBP1 LRRC58 SH3BGRL3 CCNA2 DEPDC1 CNTRL AMD1 SLC16A1 COG6 ZNF260 CTDSPL2 CENPQ NR1D2 STAG2 OLFML3 MRE11 ATP2B1 NUDCD1 MTF2 PPP4R3B CUL5 ZMYM5 MELK FCRLA PNPT1 CSTB TRMT13 OSBPL8 BAZ1A UBLCP1 EDNRB CRYAB MYL9 TOP2B CDKN2AIP CDK6 UTP14C BORA MRPL1 FBXL3 XPO4 AKAP9 SSX2IP PTAR1 ANKRD10 CHML KBTBD7 TIA1 HTRA3 FEM1B GSTP1 PRPF40A RIF1 SUZ12 PYROXD2 SRSF1 NMD3 IL6ST CENPF ZNF644 SCAF11 TMEM126B EYA1 RAP2A DIS3 LIG4 TBL1XR1 ANP32E GAS6 ABCB10 CPAP SLC25A24 CCNG1 TMEM54 CKAP2 RHOBTB3 C1GALT1 TRAPPC8 USP16 ZNF146 DDX5 YTHDF2 MAGEA6 ATP1B2 RCN2 C1QTNF3 DPP7 SRSF11 LIN9 CCAR1 CCNL2 PI3 PRIMPOL ZNF292 ZBTB1 KIF20A DTL MPZ POLR3G TREM2 CNN3 OLFM2 ARHGAP11A SFPQ NKTR HAUS3 KCNAB2 CAPG TYRP1 NUP58 NOC3L KIF14 SPRED1 P3H3 STIM2 APOD NUP153 SLU7 MVP CENPU SHISA2 ENTHD1 OSGIN1 ZNF326 PHF6 NUDT21 CBFB NASP ELF1 EIF3J S100A8 TTK PSIP1 BAIAP2L1 TTC14 MCOLN3 C1orf52 DIAPH3 ZNF302 POSTN MDM4 GLS ADAMTS2 DBF4 COMP EXTL2 AGPAT2 SPAST SEPTIN7 SRFBP1 BIVM RO60 MAP3K1 DR1 ZNF664 RRAS FXYD5 PTPRU OTUD6B ZNF385A FBXO5 TSPAN10 GABPA TMA16 MAGEA4 PRPF39 SMC5 SDAD1 ZNHIT6 SKAP2 IFI27L2 RTN4R HMGB1 UCN2 TPR MAN1A2 PFDN4 ASPM ZNF184 LMNB1 LGR4 PPIP5K2 AHNAK2 SFRP1 AP1S2 ZNF121 CHL1 RAD50 LPAR6 H2AJ NUDT15 TMEM123 OGT CDH19 LNX2 ZRANB2 EIF2A ABCE1 SLC71A1 SEPTIN3 TYMP HOXD13 FSTL3 SLC7A4 TCERG1 CTAG2 STXBP3 TSNAX C5orf24 TFAM RBBP8 CTNNAL1 FNDC3A SC5D MAGEA10 ZC3H11A SLC4A7 SIKE1 DMTF1 LPGAT1 FUBP1 POU3F3 S100A9 FHL2 SEMA3B SERPINA1 PHTF2 CEP170 KIF20B HMMR TAF4B FMR1 SLC27A3 FAM216A ZNF22 ADD3 RSRP1 SMARCAD1 HS2ST1 MND1 DCP2 PMEPA1 BOK PMAIP1 EIF4A2 LOXL4 CSGALNACT1 EXO1 NUP160 CEP44 TENT2 ID4 ROCK1 OXCT1 ZNF480 MCM8 ACADM PCNP HSPB8 INPP4B ETV1 SRSF7 DEPDC1B GORAB KRT1 SRSF10 UBA2 DHX15 GPR180 SUCLA2 TMED5 MTRF1 TSPO IFI27 RSRC2 TRPV2 RB1CC1 AASDHPPT EZH2 ETNK1 TOM1 PDE3B DUT PKN2 C1QB RDX LRRC15 UPP1 CKB CBR4 CCDC34 SLC25A40 FAM13B GINS1 SUSD2 RNF175 GPBP1 CDCA7 FAR1 BRIX1 PNRC2 MFSD12 ATRX BCAS2 PNISR ZDHHC20 PIBF1 NOP58 CPOX NUP54
